Paper: PMC13631209
Gene lists read by software from the paper's tables and supplementary files (Rummagene). Names were converted to human gene symbols, whatever the organism studied; row order is not kept.

Column: 262_2026_4489_MOESM3_ESM.xlsx-Table_S4-Unnamed_2
Genes (15): BACH2, CD28, CTLA4, CXCR5, EOMES, FOXP1, GZMA, GZMB, HAVCR2, LAG3, PDCD1, PRF1, TIGIT, TOX, TOX2
